Paper: PMC8258470
Gene lists read by software from the paper's tables and supplementary files (Rummagene). Names were converted to human gene symbols, whatever the organism studied; row order is not kept.

Column: Supplementary_Data2.xlsx-Sheet1-Unnamed_4
Caption: was included in the 13 downregulated circRNAs among RA and SLE patients (detailed in **Table SII**)  Supporting Data
Genes (20): AMY2B, ARHGEF3, BACH2, EMILIN2, EML5, ERBIN, HIBADH, LRRK2, LYST, MGA, MLYCD, PPHLN1, PPP2R2B, PPP6R3, PTPN22, R3HDM1, SLC38A1, TASOR2, TLK1, VCAN
